Paper: PMC12047218
Source: Rummagene, which extracts columns of genes from supplementary tables. Genes are given as human symbols even where the study used another organism, and not in the table's order.

Column: peerj-13-19369-s001.xlsx-Sheet1-Target_genes
Genes (6): CHPF, PRDX4, RRAGD, TYRP1, UCP2, VCAN
